Paper: PMC8941983
Source: Rummagene, which extracts columns of genes from supplementary tables. Genes are given as human symbols even where the study used another organism, and not in the table's order.

Column: NIHMS1785218-supplement-3.xlsx-E_Methyl_Motifs-Transcription_Factor
Caption: 0.05 locus-specific differences in DNA methylation that distinguished PCB-exposed from matched control (Table 1; **Data S2**)
Genes (231): ARNT2, ASCL1, ASCL2, ATF2, ATF3, ATF6B, ATF7, ATOH1, ATOH7, BATF, BATF3, BHLHA15, BHLHE23, BHLHE40, BMAL1, CDX1, CLOCK, CREB1, CREB3, CREB3L1, CREB3L4, CREB5, CREM, E2F2, E2F8, EGR1, EGR2, EGR4, ELF1, ELF2, ELF3, ELF4, ELF5, ELK1, ELK3, ELK4, EOMES, ERG, ESRRA, ESRRB, ESRRG, ETV1, ETV2, ETV4, ETV5, FERD3L, FEV, FIGLA, FLI1, FOS, FOSB, FOSL1, FOXC2, FOXE1, FOXG1, FOXL2, FOXN2, FOXO3, FOXO4, FOXR2, GABPA, GCM1, GLI3, GLIS1, GMEB1, GMEB2, HAND2, HES1, HES2, HES5, HES6, HES7, HEY1, HEY2, HIC1, HMX2, HOXC10, HOXC9, HOXD10, HSF1, HSF2, HSF4, IRX1, IRX3, JDP2, JUN, JUND, KLF11, KLF12, KLF13, KLF14, KLF15, KLF16, KLF17, KLF2, KLF3, KLF4, KLF5, KLF6, LIN28B, LMX1A, MAF, MAFA, MAFF, MAFG, MAX, MBNL2, MEIS2, MEIS3, MLX, MSC, MTF1, MYCN, MYF6, MYOD1, MYOG, NEUROG2, NFE2, NFIB, NFIX, NHLH1, NHLH2, NPAS2, NR2C1, NR2C2, NR2E1, NR2F1, NR2F6, NR3C2, NR4A1, NR5A1, NR5A2, OLIG2, OLIG3, ONECUT2, OSR1, OSR2, PAX2, PAX4, PAX6, PAX9, PKNOX1, PKNOX2, POU2F3, POU3F2, PROX1, PTF1A, RARA, RARB, RARG, RFX5, RFX7, RXRG, SCRT1, SIX2, SIX4, SIX6, SNAI1, SNAI2, SNAI3, SOHLH2, SP1, SP2, SP3, SP8, SP9, SPDEF, SPIB, SREBF1, TBX1, TBX15, TBX18, TBX2, TBX20, TBX21, TBX3, TBX6, TCF12, TCF21, TCF4, TCFL5, TFAP2A, TFAP2B, TFAP2C, TFAP2E, TFAP4, TFCP2L1, TFE3, TFEB, TFEC, TGIF1, TGIF2, TGIF2LX, TGIF2LY, THRB, UBP1, USF1, USF2, XBP1, XPA, YY1, ZBTB12, ZBTB14, ZBTB18, ZBTB26, ZBTB37, ZBTB7B, ZFP42, ZIC1, ZIC4, ZNF250, ZNF263, ZNF281, ZNF282, ZNF296, ZNF343, ZNF384, ZNF449, ZNF454, ZNF460, ZNF501, ZNF580, ZNF597, ZNF704, ZNF740, ZNF75A, ZNF787, ZNF821, ZSCAN1, ZSCAN4, ZSCAN5A
